Gene lists read by software from the paper's tables and supplementary files (Rummagene). Names were converted to human gene symbols, whatever the organism studied; row order is not kept.

Genes (7): AMPD1 COXFA4 EEF1A1 GYG1 LDB3 MB NEB
Column: metabolites-12-00570.nxml--Gene_Name
Caption: potential biomarkers of the spoilage of pork at these specific temperatures. The seven DAPs (**Table 1**)  Shared differentially abundant proteins (DAPs) in exudates from pork stored at different temperatures compared to fresh meat10 vs. CLDB3EEF1A1AMPD1NEBGYG1NDUFA4MB

Paper: PMC9323900
